Source: Rummagene, which extracts columns of genes from supplementary tables. Genes are given as human symbols even where the study used another organism, and not in the table's order.

Genes (7): FASN FGFR2 MAP1LC3B PFKL SRGAP2C TNS1 ZNF365
Column: 41598_2025_9270_MOESM1_ESM.pdf-0-Protein-coding_Gene

Paper: PMC12358508
